Paper: PMC7273171
Source: Rummagene, which extracts columns of genes from supplementary tables. Genes are given as human symbols even where the study used another organism, and not in the table's order.

Column: main.nxml--Gene_name
Caption: Those associated with the inactive PKR complex included COIL, SNRPD2, SNRPD3, SRRM1 and TRA2B (**Table 4**)  Splicing-related proteins shared by GSK3α/β and PKRGSK3α/βBCLAF1NPM1SRRM1TRA2BU2AF1U2AF2YBX1
Genes (7): BCLAF1 NPM1 SRRM1 TRA2B U2AF1 U2AF2 YBX1
